Gene lists read by software from the paper's tables and supplementary files (Rummagene). Names were converted to human gene symbols, whatever the organism studied; row order is not kept.

Genes (35): SSRP1, ELOVL5, ELOVL2, PSMB10, B3GALT6, ANKH, MCM7, CD96, LOXL1, VIPR1, WARS1, ARL8A, CDC25A, SLC7A1, AKAP12, PTCH1, PPAT, CA2, ALDOA, CCT7, ACSM1, LIF, PROCR, POLD2, HBEGF, TENM2, PTGES, AGR2, COL1A2, TUBG1, IL6, SPHK1, PRDX4, BIRC5, VPS37D
Column: ct9-11-e00210-s002.xlsx-ST5_-_GSEA-Unnamed_42
Caption: SUPPLEMENTARY MATERIAL

Genes (32): LAPTM5, SERPINE1, NELFE, GPC4, FADS1, THBS2, TH, KIF2C, SLC7A1, CASQ1, LIF, PDE6B, RANBP1, GLA, FGF9, TGM2, PMP22, TFDP1, LYN, PSMB10, NCOR2, CD7, MAN1A1, SPHK1, WAS, CDK2, MCM3, FBXO5, JUN, BHLHE40, PLOD3, IL6
Column: ct9-11-e00210-s002.xlsx-ST5_-_GSEA-Unnamed_43
Caption: SUPPLEMENTARY MATERIAL

Genes (32): PGF, TAP1, PPIB, CDK4, HDGF, ENO1, GUK1, PLAUR, BATF, PTTG1, COX7A1, CXCL14, KCNK15, CDC34, COL5A1, PNO1, HSPE1, DTYMK, KIF20A, MAP4K1, LY96, KCNN1, IL32, ICAM1, RPS12, CD247, MRPL3, HDAC2, KIF4A, HBEGF, TNFSF15, GZMB
Column: ct9-11-e00210-s002.xlsx-ST5_-_GSEA-Unnamed_44
Caption: SUPPLEMENTARY MATERIAL

Genes (30): BIRC5, TTK, TSPAN13, DDIT4, SERPINE2, POLR2G, SSB, ODC1, CKB, BTBD3, PSMG1, NFKBIE, TOP2A, JUP, IL1B, TNFRSF1B, RHOB, SPP1, CD7, SLC30A3, ITGB4, SLC7A11, PRPS1, TCHH, RRP12, DLL1, PRRX1, TAP1, MEST, GPI
Column: ct9-11-e00210-s002.xlsx-ST5_-_GSEA-Unnamed_45
Caption: SUPPLEMENTARY MATERIAL

Genes (29): ELOVL5, NOS2, POLD1, CHEK1, PLAAT3, LARGE1, NOTCH4, KCNN4, LIF, SET, IRS2, ST8SIA4, SNRPD1, HBEGF, H2AX, EMP3, SLC6A6, CDK4, TAP1, PTHLH, PCDHB1, GNG11, PPM1G, ATF3, PLAUR, MCM7, CTSS, PLK1, SRD5A3
Column: ct9-11-e00210-s002.xlsx-ST5_-_GSEA-Unnamed_46
Caption: SUPPLEMENTARY MATERIAL

Genes (27): HSPD1, LY75, KIF23, CHRNA1, MAP7, CAPG, CSNK1E, PDAP1, AQP3, CCNF, NTF3, G0S2, ITGAL, LAD1, JUN, VEGFA, BIK, MCM6, FDXR, LOXL1, PRIM1, TNNC1, LYN, RRM2, CHEK1, GMPS, ABCB1
Column: ct9-11-e00210-s002.xlsx-ST5_-_GSEA-Unnamed_47
Caption: SUPPLEMENTARY MATERIAL

Genes (25): TMEM176A, MAPKAPK3, CDC20, NUP205, LAMA1, CENPE, PCNA, ECM1, G6PD, LIG1, HLA-A, MCM3, SMTN, TFCP2L1, ETS2, LSM7, PLAUR, CD44, CD40LG, ARL3, SERPINA1, NME1, GRPEL1, QDPR, SPC25
Column: ct9-11-e00210-s002.xlsx-ST5_-_GSEA-Unnamed_48
Caption: SUPPLEMENTARY MATERIAL

Genes (23): CXCL6, NR4A1, IL6, EIF1AX, FKBP1B, POLR2K, CENPE, RGS11, HOMER1, HSPE1, JUN, STAT4, WNT5A, TFDP1, MTHFD2, SOCS1, SNX10, ISG20L2, CCL22, MKI67, APLNR, CCNB2, CDK1
Column: ct9-11-e00210-s002.xlsx-ST5_-_GSEA-Unnamed_49
Caption: SUPPLEMENTARY MATERIAL

Genes (23): UBE2N, SQLE, LIF, ALG1, FMO1, NAP1L1, ALDH3B1, TNFAIP6, MKI67, ZAP70, IL6, GLA, IDH2, HNRNPA1, CDCA3, CALR, IFI30, RYR1, POLQ, COL4A1, PLOD1, POM121, ITGA7
Column: ct9-11-e00210-s002.xlsx-ST5_-_GSEA-Unnamed_50
Caption: SUPPLEMENTARY MATERIAL

Genes (22): ODC1, MCM6, PLK1, POP7, TGM1, RBL1, ADA, PLAUR, PTGIS, SNRPG, QSOX1, IFNGR2, FN1, KRT15, CD8A, POM121, MCM7, SLC1A4, RHOB, SERPINH1, VCAN, COL5A1
Column: ct9-11-e00210-s002.xlsx-ST5_-_GSEA-Unnamed_51
Caption: SUPPLEMENTARY MATERIAL

Genes (20): MSC, IL6, HSPA5, FOXC1, CKS2, CCT4, LUM, LIF, RPS3, IRS2, CD3D, CENPF, TAF10, TFAP2C, COL5A2, KIF2C, VPS50, CALD1, ATF3, SH3BGR
Column: ct9-11-e00210-s002.xlsx-ST5_-_GSEA-Unnamed_52
Caption: SUPPLEMENTARY MATERIAL

Genes (19): DKK1, BRCA1, IGFBP4, EIF2S3, CLN6, TNFAIP6, PCP4, CDC25A, CDCA8, PSPH, HSPB2, OXTR, NCBP2, ADA, IARS1, CDKN3, POLE3, TIMP3, ITGB2
Column: ct9-11-e00210-s002.xlsx-ST5_-_GSEA-Unnamed_53
Caption: SUPPLEMENTARY MATERIAL

Genes (18): TOP2A, RPS2, JUN, AQP3, SERPINE2, TRAIP, SPDEF, GAPDH, PSMB2, COL4A1, CCR5, PVR, FOSB, ALDOA, ARL6IP1, HMGB3, TCHH, CDKN3
Column: ct9-11-e00210-s002.xlsx-ST5_-_GSEA-Unnamed_54
Caption: SUPPLEMENTARY MATERIAL

Genes (18): RNASEH2A, COL3A1, GREM1, LAMC2, CD4, FHL2, BDKRB2, TRIM28, SET, CDC20, HMBS, B3GNT3, KIF15, CCNA2, JUN, FUT4, DGUOK, RPN1
Column: ct9-11-e00210-s002.xlsx-ST5_-_GSEA-Unnamed_55
Caption: SUPPLEMENTARY MATERIAL

Genes (16): HMMR, EFS, TACC3, LAMB3, MXRA5, SDC1, CYB5B, POLA2, RRM2, SFN, FBP2, RPL18, MMP14, CCNB2, FBL, HLA-DOB
Column: ct9-11-e00210-s002.xlsx-ST5_-_GSEA-Unnamed_56
Caption: SUPPLEMENTARY MATERIAL

Genes (13): SNRPD1, RALA, HMMR, ABCE1, LDHA, MEST, TAP1, MCM6, SLC39A6, MCM2, CDH11, SLC16A3, CDC45
Column: ct9-11-e00210-s002.xlsx-ST5_-_GSEA-Unnamed_57
Caption: SUPPLEMENTARY MATERIAL

Genes (12): CDC20, NUDT15, PRRX1, KIF11, PSME3, TACC3, GINS1, EGR3, NR4A1, CTPS1, ITGA2, MDH2
Column: ct9-11-e00210-s002.xlsx-ST5_-_GSEA-Unnamed_58
Caption: SUPPLEMENTARY MATERIAL

Genes (11): SDC1, MELK, MXRA5, HTRA1, RHOB, MCM2, PLK1, PHLDA3, RNPS1, SLC12A2, TUBA4A
Column: ct9-11-e00210-s002.xlsx-ST5_-_GSEA-Unnamed_59
Caption: SUPPLEMENTARY MATERIAL

Genes (10): CDC25A, NUSAP1, RAD51AP1, FADS2, MKI67, SERPINH1, PSMD14, SDC4, GAPDHS, ATF3
Column: ct9-11-e00210-s002.xlsx-ST5_-_GSEA-Unnamed_60
Caption: SUPPLEMENTARY MATERIAL

Genes (11): SFN, FOSB, SRD5A1, HMGB3, SPAG5, CCT4, GINS2, NUCLEOLIN, LAMC2, MMP14, VCAN
Column: ct9-11-e00210-s002.xlsx-ST5_-_GSEA-Unnamed_61
Caption: SUPPLEMENTARY MATERIAL

Genes (11): CDC25A, EGR3, PBK, COL5A3, MCM6, TACC3, SERPINE1, TUBG1, H2AJ, SLC25A10, BUB1
Column: ct9-11-e00210-s002.xlsx-ST5_-_GSEA-Unnamed_62
Caption: SUPPLEMENTARY MATERIAL

Genes (9): COL5A1, MEST, DDIT4, MCM7, TROAP, TIMELESS, DBF4, GLO1, JUNB
Column: ct9-11-e00210-s002.xlsx-ST5_-_GSEA-Unnamed_63
Caption: SUPPLEMENTARY MATERIAL

Genes (9): IGFBP2, OLR1, CDC25A, H2AZ1, CDC20, TACC3, PSMB5, SNRPB2, FN1
Column: ct9-11-e00210-s002.xlsx-ST5_-_GSEA-Unnamed_64
Caption: SUPPLEMENTARY MATERIAL

Genes (8): TOP1, LSM2, PLK1, DIAPH3, TGM2, PSMC3IP, THY1, GLA
Column: ct9-11-e00210-s002.xlsx-ST5_-_GSEA-Unnamed_65
Caption: SUPPLEMENTARY MATERIAL

Genes (8): RPS6, GINS4, MTHFD2, CCN2, G6PD, POSTN, EZH2, AURKB
Column: ct9-11-e00210-s002.xlsx-ST5_-_GSEA-Unnamed_66
Caption: SUPPLEMENTARY MATERIAL

Genes (7): HMMR, CCNA2, POLD1, SSB, PRSS2, PLK1, SLC1A4
Column: ct9-11-e00210-s002.xlsx-ST5_-_GSEA-Unnamed_67
Caption: SUPPLEMENTARY MATERIAL

Genes (7): NUSAP1, DLGAP5, MKI67, IL6, EEF1E1, RPS5, STMN1
Column: ct9-11-e00210-s002.xlsx-ST5_-_GSEA-Unnamed_68
Caption: SUPPLEMENTARY MATERIAL

Genes (7): KIF15, TIMELESS, FDXR, PCOLCE, SSBP1, LSM8, KIF11
Column: ct9-11-e00210-s002.xlsx-ST5_-_GSEA-Unnamed_69
Caption: SUPPLEMENTARY MATERIAL

Genes (7): SPC25, PSMD13, SUV39H1, RPLP0, PLAUR, BUB1, CDC20
Column: ct9-11-e00210-s002.xlsx-ST5_-_GSEA-Unnamed_70
Caption: SUPPLEMENTARY MATERIAL

Genes (7): RAD51AP1, AURKB, COL3A1, SPC24, STIP1, RAD54L, PSMA2
Column: ct9-11-e00210-s002.xlsx-ST5_-_GSEA-Unnamed_71
Caption: SUPPLEMENTARY MATERIAL

Genes (7): RACGAP1, ERH, STIL, CALU, RPA3, EBP, PLK1
Column: ct9-11-e00210-s002.xlsx-ST5_-_GSEA-Unnamed_72
Caption: SUPPLEMENTARY MATERIAL

Genes (7): RACGAP1, SLBP, CHEK1, JUN, BUB1B, MCM7, PRDX1
Column: ct9-11-e00210-s002.xlsx-ST5_-_GSEA-Unnamed_73
Caption: SUPPLEMENTARY MATERIAL

Genes (7): EZH2, E2F3, LOXL2, TTK, ALDOA, NAP1L1, CCNA2
Column: ct9-11-e00210-s002.xlsx-ST5_-_GSEA-Unnamed_74
Caption: SUPPLEMENTARY MATERIAL

Genes (7): COL7A1, ATF5, EXOSC8, H2AZ1, DTYMK, CDC45, ELOVL5
Column: ct9-11-e00210-s002.xlsx-ST5_-_GSEA-Unnamed_75
Caption: SUPPLEMENTARY MATERIAL

Genes (7): SDC1, STMN1, CKS1B, APEX1, IFI30, AURKB, HNRNPD
Column: ct9-11-e00210-s002.xlsx-ST5_-_GSEA-Unnamed_76
Caption: SUPPLEMENTARY MATERIAL

Genes (7): PTGES3, UNG, PLK4, LMNB1, IGFBP4, HMMR, RANBP1
Column: ct9-11-e00210-s002.xlsx-ST5_-_GSEA-Unnamed_77
Caption: SUPPLEMENTARY MATERIAL

Genes (7): DDX21, PRDX4, GPI, MAP3K20, MCM6, VCAN, DLGAP5
Column: ct9-11-e00210-s002.xlsx-ST5_-_GSEA-Unnamed_78
Caption: SUPPLEMENTARY MATERIAL

Genes (7): JPT1, PVR, NOP16, SDF2L1, TP53, HMGB3, SNRPB
Column: ct9-11-e00210-s002.xlsx-ST5_-_GSEA-Unnamed_79
Caption: SUPPLEMENTARY MATERIAL

Genes (6): SUV39H1, PRC1, PRKDC, RHOB, PCBP1, TFDP1
Column: ct9-11-e00210-s002.xlsx-ST5_-_GSEA-Unnamed_80
Caption: SUPPLEMENTARY MATERIAL

Genes (42): REEP6, EFNA3, ATF3, GCLC, PDX1, CYP2S1, THY1, GJA5, CXCL10, CSNK2B, EGR2, BANF1, WDR74, ATP6V0C, NR0B2, DCTPP1, ALDH8A1, MDK, SFN, SYCP1, PTHLH, PHGDH, ANXA4, BCAN, ISG15, SSBP1, GAL, TAS2R4, F10, FABP6, MYBL2, MARCO, POLR2E, S100A4, CXCL16, TRIO, RDH16, RPS9, IL2RG, WNT2, MON2, KLK2
Column: ct9-11-e00210-s002.xlsx-ST6_-_GSEA-Unnamed_8
Caption: SUPPLEMENTARY MATERIAL

Genes (34): BAX, ABR, GCLC, SERPINA1, GSG1, CRABP2, S100A11, B3GNT3, ATP5MC2, IL2RG, ANXA9, PLA2G2A, ATRX, IGFBP4, QDPR, SULT2B1, CXCL10, THY1, RAD52, PCBP1, FOSB, TK1, S100A4, PKLR, KRT13, EFHC1, SYNGR2, IFI27, ATF3, HMGA1, UCP2, IL32, MDK, SOD3
Column: ct9-11-e00210-s002.xlsx-ST6_-_GSEA-Unnamed_9
Caption: SUPPLEMENTARY MATERIAL

Genes (27): ATRX, QDPR, SLPI, RICTOR, SULT2B1, ACTG1, CCL20, KLKB1, MYBL2, EGR1, SYNGR2, S100A4, YWHAE, CXCL10, SOX9, ATP6V1F, F10, ATF3, LSR, RHOB, THY1, SLC34A3, MYO15A, TFF1, CACNA1A, ABCA9, RRAS
Column: ct9-11-e00210-s002.xlsx-ST6_-_GSEA-Unnamed_10
Caption: SUPPLEMENTARY MATERIAL

Genes (20): IGFBP4, HNRNPA3, BGN, CXCL10, OSM, PRAF2, CXCL9, ATF3, NRXN2, LY6E, CXCR3, DYRK1A, TNNC1, HBEGF, HLA-DMA, PCP4, CX3CL1, EFNA3, NDUFC2, HMGA1
Column: ct9-11-e00210-s002.xlsx-ST6_-_GSEA-Unnamed_11
Caption: SUPPLEMENTARY MATERIAL

Genes (14): ASS1, GREM1, ACTG1, HLA-DMA, RPS10, ANXA4, ATF3, LY6E, HBEGF, CCL20, RHOB, SULT2B1, CXCL10, BAX
Column: ct9-11-e00210-s002.xlsx-ST6_-_GSEA-Unnamed_12
Caption: SUPPLEMENTARY MATERIAL

Genes (9): SFN, AREG, CXCL9, CLIC3, PKLR, LY6E, NOS2, CCL20, CLDN4
Column: ct9-11-e00210-s002.xlsx-ST6_-_GSEA-Unnamed_13
Caption: SUPPLEMENTARY MATERIAL

Genes (8): SFRP4, CXCL9, ATF3, HBEGF, AREG, ANXA9, BGN, CX3CL1
Column: ct9-11-e00210-s002.xlsx-ST6_-_GSEA-Unnamed_14
Caption: SUPPLEMENTARY MATERIAL

Genes (5): HBEGF, TFF1, CXCL9, RHOB, SOX9
Column: ct9-11-e00210-s002.xlsx-ST6_-_GSEA-Unnamed_15
Caption: SUPPLEMENTARY MATERIAL

Genes (894): ZNF121, STAT2, SMAD3, KLF13, SATB1, ZBTB48, KDM3A, HMBOX1, ZNF675, MIER1, ZNF605, HDAC2, THAP1, CCND2, ZNF674, MAZ, SCRT2, BATF3, L3MBTL4, MEF2C, CNOT3, MBD3, ZBTB1, RBP2, WDHD1, SP3, XBP1, ZNF639, ZFP37, CDK7, EGLN2, KLF11, PPARGC1A, TRIM28, NME2, E2F6, LMNB1, TCF21, NFIL3, SCRT1, BCAT1, TEAD1, ZNF391, CEBPG, SPDEF, ZNF146, ZNF441, CDK2, SIX5, ZNF649, RXRA, LARP7, CBFB, FXR2, ZFP28, HMG20A, KDM4B, FOXP2, ZSCAN16, ZBTB10, HOXA4, ZNF697, RB1, ZSCAN2, NKX2-1, BAHD1, UBE2I, LMNA, SIRT6, GATA4, ZNF701, MBOAT4, NIPBL, TFDP1, ZNF24, POU3F2, MYF5, ZNF610, YBX3, CBX6, RARA, ZNF808, SMARCC1, HNF4G, SUPT5H, NKX3-1, RAG2, ZNF324, TCF12, NEUROG2, HDAC8, NFAT5, ZNF440, LDB1, ZNF664, RUNX3, GATA1, JUND, ZNF239, HLF, ERG, CAVIN1, PAX3, ZBTB14, IRF4, ZNF93, ZNF133, SCML2, GTF3C5, DMC1, SON, BHLHE40, BRD1, DIDO1, NELFA, MRTFB, NCAPH2, KDM6B, MITF, RFX1, NFYC, MYH11, OGA, ESCO2, ZNF778, ZNF134, GFI1B, GLYR1, KLF7, PHIP, ZNF18, POU2F2, ELF2, ZNF100, ZNF287, TAL1, KDM2B, BATF, ZNF76, ZNF83, NCOR2, USF1, EHF, THAP11, ZBTB2, EP300, SKI, MYOD1, SMARCE1, KAT8, ZBTB7B, MAPK1, SAP30, INSM2, DEK, ZNF597, AGO1, TDRD3, ZNF823, LIN9, PRDM2, L3MBTL2, NR2F1, ZBTB16, KDM3B, ZNF394, ZNF264, ZNF563, FANCD2, CLOCK, ZNF692, ZNF623, PBX3, LRWD1, CREM, TET3, KAT7, REPIN1, ZNF281, BMAL1, ZKSCAN8, SMARCC2, ZBTB26, ERF, ZNF585B, ELL2, TLX1, ETV6, SIX2, ASH1L, ZNF687, CEBPB, ZNF17, MRTFA, YAP1, EHMT2, FOXK2, ZNF682, ZNF695, FOXO1, MBD4, RYBP, UBTF, ZNF768, CHD4, ESR1, ZNF479, XCL1, PLRG1, ZNF506, PGR, MCRS1, RBL1, POLR2B, KLF15, ZNF644, CBX4, DPF2, ZNF519, NFYA, ZNF438, UHRF2, AEBP2, ZNF680, FXR1, ZSCAN20, TBL1XR1, TEAD4, RUVBL1, GRHL2, ORC1, ARID5B, EMSY, MAF, ZNF780A, BRD7, GMEB1, SFPQ, BCL3, SIX4, TBP, ETV1, ZNF48, SOX4, BRD3, KLF4, CHAMP1, GREB1, HAND2, LMTK3, ILK, KLF3, BACC1, ZNF518A, DCP1A, PRAME, HIF1A, ZNF486, PHF6, ZNF429, ZC3H8, SMAD2, FOXO3, KLF6, DEAF1, CD74, HBP1, ATF3, ATF7IP, KDM6A, PTTG1, BANF1, HOXB13, WDR5, WT1, MYNN, EGR3, KDM5C, FOXH1, PHF2, INO80, ZNF284, EWSR1, ARNT2, KMT2B, ZMIZ1, BCOR, DLX1, ZXDC, MYC, KMT2D, SRSF3, PTPN11, ZNF28, SMARCA2, GATA2, TERF2, FOSL1, SNAPC1, TP53, GLI2, ZNF501, OTX2, SP140, TTF1, TRIM24, ZNF2, CDC5L, HSF1, TF, TP73, SF1, ZBTB42, PRDM14, SMN1, HNF1B, CBX5, TCF7L1, CREBBP, MBD2, ZNF16, TRRAP, ZNF175, NRF1, ZNF8, HDGF, VDR, CDK6, SRC, SPI1, PMEL, SMARCB1, NFRKB, ZNF770, HEY1, SMAD5, ZMYND8, NFIA, ZFP57, SSU72, PRDM12, TSHZ1, CBX2, PML, ETV7, ZNF320, PDX1, TERF1, ZNF574, ATF4, BRD4, TCOF1, ZNF343, GABPA, TAF3, GATAD1, GMEB2, HDAC4, NR1H3, ELK4, CCNT2, MAFG, HLTF, ZNF512, LEF1, ZFAT, ZNF783, RING1, CEBPD, TASOR, NR4A1, PRMT1, SS18, MEF2B, PAX5, ZNF92, ARRB1, MECOM, E2F1, HDAC1, SP2, TAT, ZNF468, GRHL3, RUNX2, SUMO2, ZNF585A, RARG, OVOL3, COPS2, ADNP, SNAI2, ZNF414, ZNF707, ZNF750, MCM2, CTBP1, NELFE, SMC3, NOTCH3, PPARD, HIC1, SIRT1, MED12, GLI4, SOX13, KLF1, DNMT3A, POLR3D, NR3C1, SMARCA5, BARX1, ZNF793, TARDBP, TP63, CHD5, MXD3, KLF5, ZNF257, LHX2, SETDB1, GTF2A2, HOXC9, CDK8, ZNF138, MBTD1, EBF1, ZNF586, FUS, CTCFL, FOXD2, ZNF143, ZNF75D, USP49, CHD7, ZNF362, ZIM3, REST, E2F8, HES2, GTF2E2, YY1, GATAD2B, FOSL2, SRCAP, POU2F1, RELA, PBX2, SMC1A, ZNF189, KDM5B, MTA2, CENPT, PKNOX1, NCOA1, NR0B1, ZNF485, ZSCAN29, TBX5, MNT, ZSCAN22, CBX3, RUNX1, DNMT1, CHAT, ZXDB, SMAD1, NEUROD1, ZNF592, E2F2, CREB3, ASCL2, ZNF800, BRCA1, AHR, ATF1, ETS2, YBX1, ELF3, HHEX, ZNF207, OSR2, NPAT, ESRRA, AFF1, CD59, ZNF282, ZNF101, RELB, CREB3L4, ZBTB17, ERCC2, GPS2, E2F3, GATA3, EZH1, TLE3, DLX2, ZNF273, MECP2, APOBEC3B, FEZF1, GRHL1, SOX10, ZNF573, CBX1, SUZ12, ZNF740, HCFC1R1, EPAS1, JARID2, DAXX, AUTS2, MLLT1, DDX20, DNMT3B, SPIB, BCL11B, ORC2, GLIS1, KDM4C, NKRF, SOX9, FOXJ2, ZNF580, POLR2M, ZBTB8A, HNF1A, ETV4, ZNF766, WWTR1, BANP, DUX4, HES1, HOXA9, AR, KDM5A, FOXK1, ZNF75A, TRIM25, EOMES, KLF8, MORC2, AGO2, LMO1, IKZF1, PROX1, LMO2, KDM1A, EP400, DRAP1, STAT3, ZNF384, ZNF248, XRN2, PPARG, CTNNB1, NANOG, ZNF382, SOX2, FGFR1, SREBF2, GTF3C2, MRE11, IRAK1, FOXA1, GATA6, CSNK2A1, KLF16, FOXP3, NR2C2, ZEB2, ZNF318, NR5A2, TAF1, ZNF445, GTF2I, SMAD4, RPE, RBBP5, INTS11, ZNF341, ATF2, RAC3, MYCN, JUN, JMJD1C, BCL11A, MEF2A, NFE2L1, RAD51, ZNF549, IRAK4, JMJD6, MCM3, PAX6, PRDM6, MAFF, INTS3, ASH2L, MEF2D, HCFC1, DDX21, ZKSCAN5, ZNF425, ARID3A, NCAPG, ZFP64, MAFB, EGR1, SP1, ZNF35, TET1, MEIS1, ELK1, HOXA6, FOS, MYBL2, PSIP1, DROSHA, CHD1, ZBED1, ZNF528, PRDM11, ZNF792, POU5F1, MTA3, ID3, NCOR1, CBX8, ZNF584, MLLT3, EED, KLF17, ZNF346, BCL6, ZFP2, MEN1, ZNF547, MYOG, EMX1, BCLAF1, ZNF335, PBX1, CDX2, SGF29, TFAP2A, ZNF202, STAT5B, ZMYM3, NCAPG2, ERCC6, ETS1, ZNF182, BMI1, MAML3, BACH1, NFE2, ZBTB6, ARNT, ZNF488, NFIC, ELF1, ZNF765, ZSCAN5A, NONO, CHRM2, ZNF292, POLR2H, DDX5, ZNF26, CASP8AP2, LEO1, KLF12, HIRA, E2F5, ZFP69B, ZNF554, FOXM1, IRF9, SREBF1, FOXA2, TAF7, HOXA1, ZBTB33, ZNF837, MAFK, CENPC, ZNF641, CHD2, NFKB1, SND1, CAMTA2, RBPJ, VEZF1, IRF1, NSD2, CTBP2, ZNF711, PRDM1, PYGO2, SETD1A, BRPF3, ZNF197, INTS12, ZNF589, BRD9, RBCK1, CEBPA, STAT4, RFX5, ETV5, ZNF263, ASCL1, ZNF141, TBX21, TRAF7, USF2, NFYB, H2AX, TCF7, TSC22D4, RCOR1, IKZF2, ZFP41, STAT5A, ZNF280D, PGBD3, H2AZ1, ASXL1, RXRG, NFE2L2, ARID1A, NFKB2, PCGF2, TTF2, ZNF317, TCF7L2, BPTF, NR2F2, HINFP, ZNF260, POLR3A, MBD1, TOP1, REL, ZBTB7A, MED1, WRNIP1, SP4, CSDE1, ING5, GTF2F1, E2F4, ZNF483, CBFA2T2, ZNF274, HJURP, STAG1, BARX2, ZNF366, PARP1, H3-3B, ZBTB11, ZNF558, KLF10, ZNF654, RAD21, KLF9, DPPA2, SPIN1, KDM4A, NOTCH1, ELK3, MYB, SMARCA4, ERCC3, ZNF169, CRY1, ZEB1, HEXIM1, ZFX, ARID2, ZNF671, CTCF, CDK12, ZNF140, FOXP1, ZNF136, ZNF84, STAT1, PATZ1, MAX, TET2, PITX3, HNF4A, CDCA2, ZNF611, NR1H2, ZNF44, NR2F6, TFAP2C, ZNF490, U2AF1, SOX11, PRKDC, BRD2, ICE1, TRIM22, TFAP4, ZNF350, KDM1B, BACH2, GLIS2, FLI1, PAF1, NBN, HMGN3, HDAC6, ZNF71, ZKSCAN1, PCGF1, KMT2A, SIN3A, PHOX2B, ZNF280A, NFATC1, HDAC3, AFF4, TBL1X, ZBTB40, IRF5, EPC1, SIX1, GRIP1, RUNX1T1, CUX1, ZNF786, PIAS1, ZNF217, SP7, EGR2, ZNF534, ZNF423, EBF3, ING2, TGIF2, SSRP1, PRDM10, ICE2, NFATC3, DPF1, KAT5, RNF2, ZNF430, RFX2, ZNF467, SETX, SRF, BTAF1, ZNF304, ATOH1, ZSCAN23, ZNF436, ZBTB35, MCM7, PHF8, HMGN1, CDK9, FOXG1, LYL1, ZNF331, JUNB, ZIC2, ZNF600, CHD8, SUMO1, HOXA2, ZNF618, IRF3, POLR2A, MXI1, EZH2, PRMT5, RBL2, ZNF22, TEAD2, TCF4, ZNF354C, OGT, GTF2B, FEV, E2F7, CREB1
Column: ct9-11-e00210-s002.xlsx-ST7_-_BART-Unnamed_1
Caption: SUPPLEMENTARY MATERIAL

Genes (32): REEP6, PA2G4, PF4, SYNGR2, TLE4, AKT3, BCL2L1, CXCL16, LAMP3, CFB, UBE2N, IRAK1, CTSH, TP53, HPRT1, HEYL, PABPC1, CCL20, PRDX4, MON2, ABCA1, BCAN, STMN1, HDGF, APC, NR0B2, ATP6V1F, CLIC3, NPM1, FSCN1, THY1, SLC16A7
Column: ct9-11-e00210-s002.xlsx-ST8_-_GSEA-Unnamed_8
Caption: SUPPLEMENTARY MATERIAL

Genes (44): LAMP3, MAPRE1, CFB, SYCP1, ETS2, GMPS, CRABP2, LUM, IL2RG, PPIA, BANF1, CD276, FBL, ABCG4, DST, PSMB2, CYP46A1, CCL20, HSPE1, ATOX1, SLC20A1, GALK1, TKT, RHOD, BCAP31, SMS, NSDHL, MAGI2, CALR, CKS1B, THY1, SOD3, PCNA, LAMC2, LFNG, HDAC2, CXCL10, HSD17B10, RAN, ODC1, COMT, BID, GJB3, DUSP2
Column: ct9-11-e00210-s002.xlsx-ST8_-_GSEA-Unnamed_9
Caption: SUPPLEMENTARY MATERIAL

Genes (43): ISG15, CX3CL1, CCNB2, CLIC3, IL2RG, ACTG1, SNRPB, APOC1, PTEN, G6PD, PRDX4, RPL39, RPL36, SUV39H1, MMP9, SERPINH1, LAMC2, FEN1, SYNGR2, PPM1A, CXCL10, SIGMAR1, TIMM9, S100A4, PPIA, CACNA1F, PA2G4, CKS1B, EFHC1, SLC35B2, EPHB2, UBE2I, SCARB1, GALK1, PSENEN, PDZK1IP1, ABCA1, CFB, BID, POMC, MYL6B, ODC1, PSMA2
Column: ct9-11-e00210-s002.xlsx-ST8_-_GSEA-Unnamed_10
Caption: SUPPLEMENTARY MATERIAL

Genes (45): DOP1A, SMS, EEF1AKMT1, PSMG1, PIAS2, FABP6, BST2, DNAJC15, PCNA, CFB, ALDOC, DTX2, KRT18, CXCL10, RSL1D1, STAU1, HMBS, NHP2, GNA15, CAPG, TPD52L1, HSPA5, RPL18, FARSA, EPHA2, SLC25A6, CACNA1A, IER3, POLR3K, TFDP1, RPS19, GAL, AKT1S1, NQO1, FSCN1, HSPB1, FEN1, STMN1, SEC14L2, COL3A1, ABCG4, TAS2R4, CXCL9, KDELR3, PF4
Column: ct9-11-e00210-s002.xlsx-ST8_-_GSEA-Unnamed_11
Caption: SUPPLEMENTARY MATERIAL

Genes (44): RPS9, NCOA7, CDK2, ATF5, PRPS1, ALDH8A1, EXOSC4, RBCK1, ODC1, EIF2AK1, MMP9, GFUS, CKS1B, POLR2F, GPX2, RAN, PRDX5, CD82, QDPR, GPX4, ANXA9, GPX1, CAPG, GMPS, FN1, PES1, GAL, LYN, PPIB, NTHL1, SAC3D1, AGRN, SIDT1, IL1B, VCAN, NOTCH3, ENO1, CDC42BPA, PHLDA2, APOC1, ALYREF, MAST2, PTGES3, MDK
Column: ct9-11-e00210-s002.xlsx-ST8_-_GSEA-Unnamed_12
Caption: SUPPLEMENTARY MATERIAL

Genes (37): MAL2, IL32, PABPC1, PA2G4, SSRP1, KIF11, CXCL9, REG1A, DCPS, TALDO1, SLPI, DLC1, CYP8B1, H2AX, ATOX1, IER3, TOMM40, IDH2, CHFR, MYO15A, MMP9, DUSP2, PCBD1, TOP1, ISG15, PLAUR, TRIAP1, YRDC, PROCR, FN1, F10, PRDX2, GFUS, IGFBP7, BAX, TFF1, LAMC2
Column: ct9-11-e00210-s002.xlsx-ST8_-_GSEA-Unnamed_13
Caption: SUPPLEMENTARY MATERIAL

Genes (39): FTL, CAPG, MSH2, EGR2, CXCL10, HPRT1, EBP, SERPINH1, CX3CL1, DTYMK, PRRX1, PKM, F10, NOC4L, EPHA2, SLC34A3, TNNC1, SCARB1, MPG, LONP1, HSPA5, BAX, EPSTI1, KRT18, SOX9, TUBG1, SPATA6, RAD23A, FXN, SOCS1, TK1, CXCL9, NSDHL, POLE3, TOGARAM1, COL4A1, PLK1, KDELR3, AR
Column: ct9-11-e00210-s002.xlsx-ST8_-_GSEA-Unnamed_14
Caption: SUPPLEMENTARY MATERIAL

Genes (38): MRPL15, MDK, CACYBP, PTGES, CHRNA5, PF4, CROT, BST2, TEKT2, PLAUR, CD55, PRDX1, FUS, PTHLH, SNRPD1, PLK1, CDC42EP1, SBNO2, BATF2, IL6, ITGB4, NHP2, CTSE, KDELR3, CXCL10, SULF2, IL4I1, GAPDH, IER2, SLC3A2, PTRH2, GNA15, LDHB, PCNA, CETN2, PRKCE, TPD52L1, CX3CL1
Column: ct9-11-e00210-s002.xlsx-ST8_-_GSEA-Unnamed_15
Caption: SUPPLEMENTARY MATERIAL

Genes (35): NSDHL, PEA15, UBE2N, PRDX1, EGR1, CD55, IER3, ZWINT, ZYX, TIMM10, LDHA, TNFRSF1B, PHB1, LOXL1, IFITM2, CDC20, DYRK1A, PSMD14, NAA11, RPS2, KHSRP, ADAM9, PDAP1, GPX8, TUBA4A, PRRX1, ASF1B, YWHAG, PRAF2, APEX1, WFS1, OAS3, CLN6, NQO1, RBP4
Column: ct9-11-e00210-s002.xlsx-ST8_-_GSEA-Unnamed_16
Caption: SUPPLEMENTARY MATERIAL

Genes (36): LDHA, LUM, IDO1, FBXO6, PRDX5, HTRA1, EIF5A, CYB5B, CCNB2, IL2RG, YWHAE, NECTIN1, PHF7, CD81, RABEPK, HBEGF, SRXN1, JUN, IL1B, TUBG1, MRPS12, HSPE1, BAX, ENO1, GPX4, KARS1, PSMB9, ELOVL5, NME4, ECM1, DUSP2, AQP9, PTGES, SERPINA1, SUV39H1, SRPRB
Column: ct9-11-e00210-s002.xlsx-ST8_-_GSEA-Unnamed_17
Caption: SUPPLEMENTARY MATERIAL

Genes (34): GLA, IL1B, SOX9, EPSTI1, POLR2F, ENO1, PPIA, AEBP1, ANXA9, TM7SF2, SERPINA1, LDHA, LAMTOR5, F2R, MMP14, LDHB, PEMT, HYAL2, GMPR, AQP9, IL2RG, DCTPP1, B3GALT6, EIF1, ECM1, IL33, CALR, H2AZ1, MCM6, TBCD, SSRP1, PLA2G2A, PLOD1, NECTIN2
Column: ct9-11-e00210-s002.xlsx-ST8_-_GSEA-Unnamed_18
Caption: SUPPLEMENTARY MATERIAL

Genes (29): IER3, UMPS, HMGB3, CXCL9, GPC4, RANBP1, TIMM50, YRDC, IFI30, PDAP1, CD82, GJA5, MMP14, PSMB9, GSTO1, RACGAP1, ZNF185, BATF2, FN1, BIK, TFF1, RUVBL2, ACTG1, LAS1L, CCL4, TUBA4A, ATF3, HSPA5, SAC3D1
Column: ct9-11-e00210-s002.xlsx-ST8_-_GSEA-Unnamed_19
Caption: SUPPLEMENTARY MATERIAL

Genes (25): ALDOC, HSPA5, TGFB2, PRPS1, ATP6AP1, SNRPD2, TPD52L1, ADAM9, IFITM2, QDPR, MSRB1, WFS1, MID1IP1, SDC4, LUM, PPT1, POLR2E, HKDC1, ANXA4, GRWD1, PSME2, TIMM13, CCNA2, CXCR3, PLAAT3
Column: ct9-11-e00210-s002.xlsx-ST8_-_GSEA-Unnamed_20
Caption: SUPPLEMENTARY MATERIAL

Genes (27): GNPDA1, ATP5MF, HBEGF, MAP3K20, CALR, IL1B, H2AX, LSM4, PA2G4, CD81, IL6, S100A4, BATF, CDK2, PSMB9, RPA3, WFS1, OGFR, F2R, PLEK2, VNN1, COL4A1, KIF11, WWC1, KIF3C, BIN1, MRTO4
Column: ct9-11-e00210-s002.xlsx-ST8_-_GSEA-Unnamed_21
Caption: SUPPLEMENTARY MATERIAL

Genes (24): PLK1, SDC4, TM4SF1, ATP5F1E, GSTO1, COL3A1, POP7, LDHA, RBP4, NFKBIE, UXT, NQO1, TGFB2, IMP4, GREM1, IL1B, PODXL, UBE2L6, HNRNPA3, SOCS1, NOP14, MMP14, LSR, TP53
Column: ct9-11-e00210-s002.xlsx-ST8_-_GSEA-Unnamed_22
Caption: SUPPLEMENTARY MATERIAL

Genes (24): POLR2D, PEMT, LMNB1, IGFBP2, NIP7, SLC1A4, MRPL15, APLNR, RPS10, MXRA5, IL6, NUCLEOLIN, IRS2, HSPA5, PTGES, AEN, TGFB2, IL1B, HMGB2, PDIA6, RBCK1, CDCA8, PKLR, TAP1
Column: ct9-11-e00210-s002.xlsx-ST8_-_GSEA-Unnamed_23
Caption: SUPPLEMENTARY MATERIAL

Genes (19): PBK, HOXB9, PCNA, CCL4, TFAP2C, CDK2, CDC20, ATP5MC2, ARG2, GAPDH, GLA, PSMB8, G0S2, PLOD1, TP53, POLR2J, STIP1, MEST, HLA-DMA
Column: ct9-11-e00210-s002.xlsx-ST8_-_GSEA-Unnamed_24
Caption: SUPPLEMENTARY MATERIAL

Genes (19): HTRA1, ETS2, EIF3J, ELOVL2, IFI30, B4GALT2, GPX4, H2AZ1, ALDOA, BATF, REG1A, HMBS, IDH2, CCNB2, RFC2, RPL14, RACK1, IRS2, USP18
Column: ct9-11-e00210-s002.xlsx-ST8_-_GSEA-Unnamed_25
Caption: SUPPLEMENTARY MATERIAL

Genes (15): TOP1, TGM2, CYB5B, ATP6V0C, MEST, MCM6, RAD51, F2R, IL6, SDC4, RANBP1, PGD, AGRN, FDXR, FCGR1A
Column: ct9-11-e00210-s002.xlsx-ST8_-_GSEA-Unnamed_26
Caption: SUPPLEMENTARY MATERIAL

Genes (16): PLAAT3, MMP14, TALDO1, PLAUR, LDHA, PSME2, AURKB, GPX4, CCN2, POLR2I, ETS2, MAPK8IP2, S100A4, CCT7, HMGB3, EBP
Column: ct9-11-e00210-s002.xlsx-ST8_-_GSEA-Unnamed_27
Caption: SUPPLEMENTARY MATERIAL

Genes (16): B3GALT6, ALDOA, PSME3, IGFBP2, PROCR, GSS, OGFR, MSC, RACGAP1, TFDP1, DAP, TNNC1, UMPS, TUBG1, NDUFA7, AP2S1
Column: ct9-11-e00210-s002.xlsx-ST8_-_GSEA-Unnamed_28
Caption: SUPPLEMENTARY MATERIAL

Genes (14): SERPINA1, HDGF, IL6, ELOVL5, PLK1, ATF5, COL2A1, ITPA, TUBA4A, MRPL11, GPC4, RPS12, TGM2, TNFAIP6
Column: ct9-11-e00210-s002.xlsx-ST8_-_GSEA-Unnamed_29
Caption: SUPPLEMENTARY MATERIAL

Genes (13): ODC1, UBE2L6, SRD5A1, RPA3, SNX10, NQO2, HNRNPD, SRD5A3, ITGB4, TYMS, LYN, JUN, CCN2
Column: ct9-11-e00210-s002.xlsx-ST8_-_GSEA-Unnamed_30
Caption: SUPPLEMENTARY MATERIAL

Genes (13): HBEGF, PPM1G, IDH2, IL6, ATP6AP1, FUT4, BIK, TAP1, IMPDH2, LMNB1, SLBP, CDC34, PSMB5
Column: ct9-11-e00210-s002.xlsx-ST8_-_GSEA-Unnamed_31
Caption: SUPPLEMENTARY MATERIAL

Genes (13): MAP3K20, PCOLCE, SLC1A4, POLR1H, GLA, FDXR, TCHH, PSMB8, G6PD, LSM7, MDH2, NAP1L1, LAMB3
Column: ct9-11-e00210-s002.xlsx-ST8_-_GSEA-Unnamed_32
Caption: SUPPLEMENTARY MATERIAL

Genes (10): USP18, MAPKAPK3, GPX4, PLAUR, GPI, H2AZ1, EIF1AX, TFAP2C, G6PD, TAP1
Column: ct9-11-e00210-s002.xlsx-ST8_-_GSEA-Unnamed_33
Caption: SUPPLEMENTARY MATERIAL

Genes (10): COL3A1, MRPS15, PCP4, NR4A1, APRT, HLA-A, HNRNPA1, AQP3, SOCS1, AURKB
Column: ct9-11-e00210-s002.xlsx-ST8_-_GSEA-Unnamed_34
Caption: SUPPLEMENTARY MATERIAL

Genes (7): RHOB, TP53, TOMM22, VPS37D, CALU, SNRPG, GRPEL1
Column: ct9-11-e00210-s002.xlsx-ST8_-_GSEA-Unnamed_35
Caption: SUPPLEMENTARY MATERIAL

Genes (6): ATF3, JUN, RPS3, DCTPP1, NELFE, NR4A1
Column: ct9-11-e00210-s002.xlsx-ST8_-_GSEA-Unnamed_36
Caption: SUPPLEMENTARY MATERIAL

Genes (6): RHOB, FOSB, RFC2, POLE3, GUK1, SDC1
Column: ct9-11-e00210-s002.xlsx-ST8_-_GSEA-Unnamed_37
Caption: SUPPLEMENTARY MATERIAL

Genes (5): POLR2G, ATF3, PSMB2, LSM8, IGFBP4
Column: ct9-11-e00210-s002.xlsx-ST8_-_GSEA-Unnamed_38
Caption: SUPPLEMENTARY MATERIAL

Paper: PMC7386360 (part 2 of 2)
